Gene lists read by software from the paper's tables and supplementary files (Rummagene). Names were converted to human gene symbols, whatever the organism studied; row order is not kept.

Genes (12): BTK ELANE RAB27A GFI1 SBDS HAX1 LYST WAS G6PC3 CD40LG AK2 AP3B1
Column: fimmu-08-01009.nxml--Genetic_defect
Caption: five structural genes that comprise the NADPH oxidase cause chronic granulomatous disease (CGD) (Table **2**)  Molecular defects of the NADPH oxidase causing CGD (57)CYBANCF1NCF2NCF4CYBB

Genes (5): CYBB NCF1 NCF2 NCF4 CYBA
Column: fimmu-08-01009.nxml--Gene
Caption: five structural genes that comprise the NADPH oxidase cause chronic granulomatous disease (CGD) (Table **2**)  Molecular defects of the NADPH oxidase causing CGD (57)CYBANCF1NCF2NCF4CYBB

Paper: PMC5581313
